Paper: PMC7385372
Gene lists read by software from the paper's tables and supplementary files (Rummagene). Names were converted to human gene symbols, whatever the organism studied; row order is not kept.

Column: CAS-111-2297-s002.docx-0-AccID
Caption: 2 according to the manufacturer’s instructions (Life Technologies). The data are shown in Table **S2**  Table S2  Click here for additional data file
Genes (32): HSPA2 HSPA1L TYRP1 PEG10 STAG2 GDF15 CXCL3 G0S2 ADM2 PCK2 ERRFI1 MUC5B SPRY4 HMOX1 STAT3 WNT6 TXNIP PTPRH ARC ALPG HNRNPA1 ANGPTL4 ALPP CXCL2 PPP1R15A HSPA8 GYS1 ARPP19 MUC1 KLF2 CLDN1 RAP2A
